Gene lists read by software from the paper's tables and supplementary files (Rummagene). Names were converted to human gene symbols, whatever the organism studied; row order is not kept.

Genes (13): APPL1, BLK, CEL, GCK, HNF1A, HNF1B, HNF4A, INS, KCNJ11, KLF11, NEUROD1, PAX4, PDX1
Column: fendo-09-00253.nxml--MODY_type
Caption: workers for investigating gene mutations associated with MODY diabetes, which are summarized below (Table **4**)  Genetic testing methodologies (genetic screening and linkage analysis)Reported 11 MODY genesGCKHNF4αIPF1NEUROD1KLF11HNF1βCELINSPAX4BLKABCC8KCNJ11APPL1

Genes (10): ABCC8, APPL1, BLK, CEL, GCK, INS, KCNJ11, KLF11, NEUROD1, PAX4
Column: fendo-09-00253.nxml--Gene

Genes (9): ABCC8, APPL1, BLK, CEL, GCK, INS, KCNJ11, KLF11, NEUROD1
Column: fendo-09-00253.nxml--MODY_gene

Genes (11): ABCC8, APPL1, BLK, CEL, GCK, INS, KCNJ11, KLF11, NEUROD1, PAX4, PDX1
Column: fendo-09-00253.nxml--Gene_studied

Paper: PMC5966560
